Gene lists read by software from the paper's tables and supplementary files (Rummagene). Names were converted to human gene symbols, whatever the organism studied; row order is not kept.

Genes (9): PAH, CBS, AASS, PRODH, IVD, FAH, GLDC, MMUT, HMGCL
Column: metabolites-12-00527.nxml--Associated_Genes
Caption: and possible involvement of the metabolite in other disorders is evident in the literature (**Table 1**)  List of IEMs caused by toxic metabolite accumulation and their toxicity mechanism and current treatment optionsMUTNAGS, CPS 1, OTC, ASS, SLC25A1, SLC25A14, SLC7A7PAHIVDFAHBCKDHA, BCKDHB, DBTGLDCCBSMTRPCCA, PCCBSLC3A1, SLC7A9HMGCLPRODHALDH4A1AASS

Paper: PMC9231173
